Gene lists read by software from the paper's tables and supplementary files (Rummagene). Names were converted to human gene symbols, whatever the organism studied; row order is not kept.

Genes (47): CD27 CD40 CD40LG CD70 EDA EDA2R EDAR FAS FASLG LTA LTB LTBR NGFR RELT TNF TNFRSF10A TNFRSF10B TNFRSF10C TNFRSF10D TNFRSF11A TNFRSF11B TNFRSF12A TNFRSF13B TNFRSF13C TNFRSF14 TNFRSF17 TNFRSF18 TNFRSF19 TNFRSF1A TNFRSF1B TNFRSF21 TNFRSF25 TNFRSF4 TNFRSF6B TNFRSF8 TNFRSF9 TNFSF10 TNFSF11 TNFSF12 TNFSF13 TNFSF13B TNFSF14 TNFSF15 TNFSF18 TNFSF4 TNFSF8 TNFSF9
Column: DataSheet_2.docx-0-Official_symbol
Caption: Click here for additional data file

Genes (9): CD40 GAPDH RELT TNFRSF10B TNFRSF1B TNFRSF21 TNFRSF25 TNFSF13B TNFSF14
Column: DataSheet_2.docx-1-Gene_Name
Caption: Click here for additional data file

Paper: PMC8637339
